Paper: PMC7314994
Gene lists read by software from the paper's tables and supplementary files (Rummagene). Names were converted to human gene symbols, whatever the organism studied; row order is not kept.

Column: Table_1.XLSX-17_DELTRgenes-Ensembl_id
Caption: in CRC [|log2(fold change)| > 1 and FDR-adjusted p-value < 0.05] (Figure 1A and **Supplementary Table S1**)  Lists of differentially expressed lncRNAs and TLR-related genes between 41 paired CRC and control samples  Click here for additional data file
Genes (17): CCL3, CCL3L3, CCL5, CXCL10, CXCL11, CXCL8, CXCL9, IL1B, IL6, IRAK1, LBP, LY96, MAPK10, SPP1, TLR1, TLR3, TLR7

Column: Table_1.XLSX-2338_DELTR-genes-Ensembl_id
Genes (2327): A2M, A2ML1, AANAT, ABCA1, ABCA10, ABCA12, ABCA5, ABCA6, ABCA8, ABCA9, ABCB1, ABCB5, ABCC1, ABCC8, ABCD2, ABCD3, ABCG2, ABHD5, ACAA2, ACACB, ACADM, ACADS, ACAT1, ACHE, ACKR1, ACKR2, ACKR4, ACR, ACSBG1, ACSM1, ACSM2B, ACSM3, ACSM4, ACSM5, ACSS3, ACTBL2, ACTG2, ACTL6B, ACTR3B, ACVR1C, ACVRL1, ADA2, ADAM12, ADAMTS1, ADAMTS12, ADAMTS14, ADAMTS19, ADAMTS2, ADAMTS4, ADAMTS6, ADAMTS8, ADAMTSL1, ADAMTSL2, ADAMTSL3, ADAMTSL4, ADAMTSL5, ADCY2, ADCY3, ADCY5, ADCY9, ADD2, ADGB, ADGRA1, ADGRB1, ADGRD1, ADGRE1, ADGRF1, ADGRG1, ADGRG2, ADGRG4, ADGRG7, ADGRL2, ADGRL3, ADHFE1, ADORA2A, ADRA1A, ADRA1B, ADRA2A, ADRA2C, ADRB1, ADRB2, ADRB3, ADRM1, AFF2, AFG3L2, AGAP3, AGFG2, AGRN, AGT, AGTR1, AGTR2, AHCY, AHNAK, AHSG, AICDA, AIF1, AJUBA, AKR1C1, ALDH1A1, ALDH3B2, ALK, ALPI, ALYREF, AMBP, AMH, AMHR2, AMPH, ANGPT1, ANGPT2, ANGPTL1, ANGPTL5, ANGPTL7, ANK2, ANK3, ANKDD1B, ANKRD1, ANKRD13A, ANKRD18A, ANKRD18B, ANKRD20A1, ANKRD30B, ANKRD33, ANKRD35, ANKRD44, ANKRD45, ANKRD53, ANKRD55, ANKRD6, ANKRD62, ANKRD65, ANKRD9, ANKS1B, ANKS6, ANPEP, ANTXR2, ANXA3, ANXA8L1, AP1S3, AP3B2, AP3S2, AP5M1, APBB1, APBB1IP, APC, APLP1, APOA2, APOB, APOD, APOH, APPL2, AQP1, AQP4, AQP5, AQP7, AQP7B, AQP8, AQP9, AR, ARFGAP1, ARHGAP15, ARHGAP25, ARHGAP28, ARHGAP30, ARHGAP33, ARHGAP36, ARHGAP39, ARHGAP40, ARHGAP42, ARHGAP44, ARHGEF18, ARHGEF19, ARHGEF25, ARHGEF26, ARHGEF37, ARHGEF6, ARID3A, ARID3C, ARK2C, ARL14, ARL4D, ARL9, ARMC3, ARNT2, ARPIN-AP3S2, ARPP21, ARVCF, ASAP3, ASB11, ASB2, ASB4, ASB5, ASB9, ASCL1, ASCL2, ASF1B, ASGR1, ASIC1, ASIP, ASNS, ASPM, ATAD2, ATCAY, ATL1, ATOH1, ATP11A, ATP12A, ATP1A2, ATP1A3, ATP2A3, ATP2B1, ATP2B2, ATP2B3, ATP2B4, ATP6V1B1, ATP6V1C2, ATP6V1F, ATP8A1, ATP8A2, ATP8B4, ATRIP, ATRNL1, AUNIP, AURKA, AURKB, AVPR1B, AXIN2, AXL, BAALC, BAAT, BACE2, BACH2, BAMBI, BANK1, BARX2, BBOX1, BCAR3, BCHE, BCL2, BCL2L10, BCL2L11, BDH2, BDKRB1, BEX1, BEX2, BEX5, BGN, BHLHE40, BHLHE41, BID, BIRC3, BIRC5, BIRC7, BLK, BLNK, BMAL2, BMF, BMP2, BMP3, BMP4, BMP5, BMP6, BMP7, BMPER, BMX, BRCA1, BRSK2, BTK, BTNL9, BUB1, BUB1B, BYSL, C16orf54, C1QA, C1orf105, C2, C4BPB, CA1, CA2, CABCOCO1, CACNA1A, CACNA1B, CACNA1D, CACNA1H, CAD, CALB2, CALCOCO2, CALD1, CALHM1, CALML3, CALML6, CALN1, CAMK1D, CAMK2A, CAMK2B, CAMK2D, CAMK4, CAMKV, CAMP, CAND2, CAP2, CAPN12, CAPN13, CAPN2, CAPN9, CARD14, CASP5, CASP7, CASR, CAV1, CAV3, CBX6, CBX8, CCDC144A, CCDC85A, CCDC85B, CCK, CCL11, CCL13, CCL16, CCL20, CCL21, CCL24, CCL25, CCL26, CCL28, CCL8, CCNA1, CCNA2, CCNB1, CCNB2, CCND1, CCNE1, CCNF, CCNG2, CCNJL, CCNO, CCNP, CCR10, CCR2, CCR8, CCR9, CCT2, CCT6A, CD163, CD180, CD19, CD207, CD209, CD22, CD247, CD27, CD276, CD28, CD2AP, CD302, CD33, CD36, CD37, CD38, CD3E, CD40LG, CD44, CD69, CD7, CD79A, CD79B, CD8A, CDC14A, CDC20, CDC25A, CDC25B, CDC25C, CDC42BPA, CDC45, CDC6, CDH11, CDH15, CDH3, CDK1, CDK15, CDK2, CDK4, CDKN1A, CDKN2A, CDKN2B, CDKN3, CDT1, CEBPB, CEL, CELA1, CELSR1, CELSR3, CENPA, CENPF, CEP55, CERS1, CERS4, CES1, CES2, CES3, CFB, CFD, CFL2, CFP, CGRRF1, CHAD, CHD5, CHEK1, CHGB, CHL1, CHODL, CHP1, CHP2, CHRNA1, CHRNA3, CHRNA4, CHRNA6, CHRNA7, CHRNB2, CHRNB4, CHTF18, CIDEA, CIDEB, CIDEC, CIP2A, CITED1, CITED2, CKB, CLDN1, CLDN16, CLDN2, CLDN5, CLEC10A, CLEC17A, CLEC19A, CLEC2B, CLEC3B, CLEC4F, CLEC4G, CLEC4M, CLEC5A, CLEC6A, CLEC9A, CLGN, CLIC2, CLIC3, CLIC5, CLIC6, CLIP3, CLIP4, CLPB, CLSTN2, CLU, CLXN, CMA1, CMKLR1, CMTM5, CNKSR2, CNN1, CNN2, CNR1, CNR2, CNTN1, CNTN2, CNTN3, CNTN4, CNTN5, CNTN6, COL11A1, COL14A1, COL1A1, COL1A2, COL22A1, COL27A1, COL28A1, COL2A1, COL3A1, COL4A1, COL4A3, COL4A4, COL4A5, COL4A6, COL5A1, COL5A2, COL5A3, COL7A1, CORIN, CORO2A, CP, CPEB1, CPEB2, CPEB3, CPEB4, CPNE1, CPNE4, CPNE7, CPQ, CPT1A, CR1, CR2, CRB1, CREB3L3, CRIPTO, CRTAM, CRYAB, CRYBA2, CSE1L, CSF1, CSF1R, CSF2RB, CSMD1, CSMD2, CSMD3, CSNK1E, CSRNP3, CST1, CTNNA2, CTNNA3, CTNND2, CTRL, CTSE, CTSF, CTSG, CTSV, CTSW, CTU1, CUX2, CXCL1, CXCL12, CXCL13, CXCL17, CXCL2, CXCL3, CXCL5, CXCL6, CXCR5, CYP11A1, CYP19A1, CYP1B1, CYP24A1, CYP26A1, CYP27B1, CYP2A6, CYP2C18, CYP2C8, CYP2C9, CYP3A4, CYP46A1, CYP4Z1, CYP8B1, CYTIP, DAAM2, DACH1, DACT3, DCC, DCLK1, DCLK2, DCLK3, DCN, DDIT4L, DDT, DDX21, DDX31, DDX39A, DDX55, DDX56, DDX60, DERL3, DES, DGKA, DGKB, DHRS7C, DHRS9, DHX34, DIAPH3, DIRAS1, DIRAS2, DIRAS3, DKC1, DKK1, DKK2, DKK4, DLG2, DLGAP1, DLGAP2, DLGAP5, DLL3, DMD, DNA2, DNAAF5, DNAH12, DNAH5, DNAI4, DNAJB4, DNAJB5, DNER, DNMT1, DNMT3B, DOCK10, DOCK3, DOCK6, DOK7, DPF1, DPF3, DRC5, DRD2, DRD5, DSC2, DSC3, DSCAML1, DSG1, DSG3, DSG4, DST, DUSP1, DUSP10, DUSP14, DUSP15, DUSP2, DUSP21, DUSP26, DUSP4, DUSP9, DYRK2, E2F1, E2F5, E2F7, EBF1, EBI3, ECE1, ECEL1, ECI2, ECT2, EDAR, EDNRA, EDNRB, EEF1A2, EEPD1, EFEMP1, EFNA3, EFNA5, EFS, EGF, EGFL6, EGLN3, EGR4, EHHADH, EIF2S3B, EIF3B, EIF4E3, EIF4EBP1, ELANE, ELAPOR2, ELAVL3, ELF5, ELOVL6, EML1, EML5, EMX1, EN2, ENPP2, EPAS1, EPB41L3, EPHA1, EPHA10, EPHA2, EPHA3, EPHA4, EPHA5, EPHA6, EPHA7, EPHA8, EPHB3, EPHB4, EPHB6, EPHX2, EPM2A, EPYC, ERBB4, ERBIN, ERCC6L, EREG, ERP27, ESM1, ESPL1, ESR1, ESR2, ETHE1, ETV4, ETV5, ETV7, EVPL, EXO1, EYA2, EZH2, F12, F13A1, F2, F2R, F2RL1, F7, FANCA, FANCD2, FANCI, FAS, FASLG, FASN, FBL, FBLIM1, FBLN1, FBLN2, FBLN5, FBXO2, FBXO27, FBXO32, FCER1A, FCER2, FCGBP, FCGR1A, FCGR2B, FCGR3A, FCGRT, FCHO1, FCN3, FCRL3, FEN1, FERMT2, FEV, FEZ1, FFAR4, FGB, FGD4, FGF10, FGF13, FGF14, FGF16, FGF17, FGF18, FGF19, FGF2, FGF20, FGF7, FGF8, FGF9, FGFR1, FGFR2, FGFR4, FGFRL1, FGGY, FGL2, FHL1, FHL5, FIBCD1, FIGN, FIGNL1, FKBP10, FKBP1B, FLI1, FLNA, FLNC, FLT3, FMN2, FNBP1, FNDC1, FOLR1, FOLR2, FOSB, FOSL1, FOXA1, FOXA2, FOXB1, FOXD1, FOXD2, FOXD3, FOXD4, FOXE3, FOXF1, FOXH1, FOXI1, FOXI2, FOXM1, FOXN1, FOXN3, FOXO1, FOXP2, FOXP3, FOXP4, FOXQ1, FOXS1, FPGT-TNNI3K, FPR2, FRMD3, FRMD4B, FRMD5, FRYL, FRZB, FSCN1, FTH1, FZD3, GAB1, GABARAP, GABRA2, GABRA3, GABRB2, GABRB3, GABRG2, GABRG3, GAD1, GADL1, GALK1, GALNT12, GALR1, GARS1, GAS2, GAS2L2, GAS7, GATA1, GBP3, GBP7, GCGR, GCM1, GCNT2, GCNT3, GCNT4, GDF10, GDF15, GDF5, GDF6, GDF7, GFI1, GFI1B, GFUS, GH1, GHR, GINS2, GINS4, GIPC2, GJA3, GJB3, GLDN, GLI3, GNA11, GNA13, GNAI1, GNAL, GNAO1, GNAQ, GNB1L, GNG11, GNG12, GNG13, GNG2, GNG3, GNG4, GNG7, GNG8, GNGT1, GNGT2, GNMT, GP1BA, GP9, GPC2, GPC5, GPC6, GPD1L, GPR119, GPR3, GPR31, GPR37L1, GPR78, GPR84, GPR88, GPSM2, GPT, GPT2, GPX2, GPX3, GRAMD2B, GRAP2, GRB10, GRB7, GRIA1, GRIA2, GRIA3, GRIA4, GRID2, GRIK1, GRIK2, GRIK3, GRIK4, GRIK5, GRIN2A, GRIN2B, GRIN2D, GRIN3A, GRIN3B, GRK1, GRM2, GRM8, GRPR, GSDMA, GSKIP, GSN, GSTA1, GSTA2, GSTM1, GSTM2, GSTM3, GSTM5, GSTP1, GTF3A, GTPBP4, GZMA, GZMB, GZMK, GZMM, H1-2, H1-5, H2AC25, H2AC4, H2AC6, H2BC17, H2BC18, H2BC26, H2BC5, H3-3A, H3C11, H3C12, H3C13, H4C1, H4C13, H4C2, H4C3, H4C4, H4C5, H4C6, HABP2, HACD3, HADHB, HAND2, HBA2, HBB, HBQ1, HCAR1, HCAR2, HCAR3, HCLS1, HCN1, HCN4, HDAC9, HDC, HECTD2, HECW1, HECW2, HELLS, HELZ2, HEMGN, HEPACAM2, HERC3, HERC5, HES4, HFM1, HGFAC, HHEX, HHIP, HIF3A, HIPK4, HK2, HLF, HMCN2, HMGA1, HMMR, HMOX1, HNF4G, HOMER1, HOMER2, HOXB13, HOXB8, HOXC11, HOXC8, HOXD1, HOXD10, HOXD13, HOXD3, HPCAL4, HPGD, HPGDS, HPN, HROB, HSD11B2, HSD17B6, HSD3B2, HSF5, HSP90AB1, HSPA1A, HSPA2, HSPA6, HSPB2, HSPB3, HSPB6, HSPB7, HSPB8, HSPD1, HSPH1, HTR1B, HTR1D, HTR2A, HTR2B, HTR3A, HTR3B, HTR3C, HTR3E, HTR7, IARS1, IBSP, ICAM3, IFIT1, IFIT2, IFITM1, IFITM2, IFITM3, IGF1, IGF2BP3, IGLL5, IGSF10, IKZF1, IKZF2, IKZF3, IL10, IL10RA, IL10RB, IL13, IL16, IL17F, IL18R1, IL18RAP, IL1R1, IL1R2, IL1RAPL1, IL1RN, IL2, IL20RA, IL23A, IL33R, IL36RN, IL4I1, IL6R, IL6ST, IMPA1, INA, INHA, INHBA, INHBB, INHBE, INPP5D, IP6K3, IPCEF1, IPO5, IQGAP2, IQGAP3, IRAK2, IRF4, IRX3, IRX5, IRX6, ISL1, ITGA2, ITGA7, ITGA8, ITGAL, ITGAX, ITGB7, ITK, ITPR1, JAG2, JAZF1, JCHAIN, KANK2, KANK4, KAT2A, KAT2B, KATNAL2, KCNA1, KCNA2, KCNA3, KCNA5, KCNB1, KCND3, KCNF1, KCNH4, KCNH8, KCNIP1, KCNIP3, KCNIP4, KCNJ11, KCNJ12, KCNJ14, KCNJ15, KCNJ16, KCNJ9, KCNK2, KCNMA1, KCNN3, KCP, KCTD12, KCTD19, KHDRBS2, KIF12, KIF13B, KIF14, KIF18A, KIF18B, KIF19, KIF1A, KIF20A, KIF21B, KIF23, KIF25, KIF26B, KIF2C, KIF4A, KIF4B, KIF5A, KIF5C, KIF6, KIF9, KIFC1, KIFC2, KIFC3, KIR2DL4, KIRREL3, KISS1R, KIT, KL, KLC3, KLF1, KLF12, KLF15, KLF4, KLF8, KLF9, KLHDC1, KLHL29, KLHL35, KLHL6, KLK1, KLK10, KLK11, KLK12, KLK13, KLK15, KLK3, KLK6, KLK7, KLK8, KLKB1, KLRB1, KLRF1, KLRF2, KLRG1, KLRG2, KPNA2, KREMEN2, KRT1, KRT12, KRT13, KRT14, KRT15, KRT16, KRT17, KRT2, KRT20, KRT24, KRT4, KRT6C, KRT7, KRT9, KTN1, KY, L1CAM, LAMA1, LAMA2, LAMC3, LAPTM4B, LCN2, LCP1, LDB3, LDHAL6B, LDLRAD3, LEF1, LEPR, LFNG, LGALS2, LGALS3, LGALS4, LGR4, LGR5, LGR6, LGSN, LHFPL4, LHX9, LIFR, LILRA4, LIMA1, LIMK1, LIMS2, LINGO2, LINGO4, LIPJ, LITAF, LMNB2, LMO1, LMO2, LMOD1, LMX1B, LONRF2, LPAR1, LPAR3, LRCH2, LRFN1, LRFN4, LRFN5, LRIT2, LRP1B, LRP8, LRRC1, LRRC10B, LRRC15, LRRC19, LRRC20, LRRC26, LRRC3B, LRRC43, LRRC46, LRRC4B, LRRC4C, LRRC55, LRRC61, LRRC66, LRRC8E, LRRC9, LRRFIP2, LRRIQ1, LRRK2, LRRN2, LRRN3, LRRN4, LRRTM1, LRRTM2, LRRTM3, LRRTM4, LRTM2, LSM7, LSP1, LTB4R, LTBP4, LTK, LY6E, LY75-CD302, LY86, LYAR, LYVE1, MACROD1, MAF, MAFA, MAGEA3, MAGEE2, MAGI2, MAGI3, MAGIX, MAL, MALRD1, MAMDC2, MAOA, MAOB, MAP1A, MAP1B, MAP1LC3C, MAP3K15, MAP3K19, MAP4K1, MAPK15, MAPK4, MAPT, MARCHF8, MARK1, MASP1, MAT1A, MATK, MATN2, MATN3, MB, MBNL1, MC1R, MCF2L2, MCHR2, MCM10, MCM2, MCM3, MCM4, MCM7, MCOLN2, MED12L, MEF2C, MEGF10, MEIOSIN, MEIS1, MEIS2, MELK, MEOX2, MEST, MET, METTL1, METTL27, MGAM, MIDEAS, MIER1, MIF, MIXL1, MLIP, MLXIPL, MME, MMP1, MMP10, MMP12, MMP13, MMP14, MMP3, MMP7, MMP9, MOB3B, MOV10L1, MPDZ, MPG, MPP2, MPP3, MPP4, MPP7, MPPE1, MRC1, MRGBP, MS4A1, MS4A2, MSH4, MSH5, MST1, MSTN, MSX1, MSX2, MT1E, MT1F, MT1G, MT1H, MT1M, MT1X, MT2A, MT3, MT4, MTHFD1L, MTHFD2, MTM1, MTMR7, MTNR1A, MUC1, MUC4, MUC5AC, MUC5B, MUC6, MUSK, MXD1, MXI1, MYBBP1A, MYBL2, MYC, MYCN, MYH11, MYH15, MYH2, MYH3, MYH4, MYL11, MYL2, MYL3, MYL9, MYLK, MYO18B, MYO1A, MYO1D, MYO3B, MYO5A, MYOC, MYOM1, MZT2A, NAA10, NACA2, NACAD, NANP, NAP1L2, NAP1L3, NAT8, NBEA, NBEAL1, NBEAL2, NCAM1, NCAM2, NCAN, NCCRP1, NCF1, NCKAP1L, NCR1, NEB, NEDD4L, NEDD9, NEFH, NEFL, NEFM, NEGR1, NEK2, NEK5, NELL1, NELL2, NEO1, NEURL1, NEURL1B, NFASC, NFE2, NFE2L3, NGB, NGF, NGFR, NHERF4, NIBAN1, NIM1K, NKD1, NKPD1, NKRF, NKX2-2, NKX2-3, NKX3-2, NLE1, NLGN1, NLGN3, NLGN4X, NLRP2, NLRP4, NME1, NME1-NME2, NME5, NMRK2, NMUR1, NOD2, NODAL, NOL3, NOL6, NOLC1, NOM1, NOP56, NOS1, NOS3, NOTCH3, NOX4, NPAS3, NPFFR1, NPHS2, NPR1, NPR3, NPRL3, NPSR1, NPY1R, NPY2R, NPY4R, NPY5R, NR0B2, NR1H4, NR3C1, NR3C2, NRG1, NRG2, NRK, NT5DC2, NTMT1, NTN1, NTNG1, NTRK2, NTRK3, NUDT10, NUDT11, NUDT12, NWD2, NYAP1, OASL, ODAM, ODC1, OGDHL, OGN, OLFM1, OLFM3, OLFML1, OLFML2A, OLFML2B, OLFML3, OLR1, OMD, OMG, ONECUT3, OPN4, ORC1, OSM, OTOG, OTOGL, OTUB2, OTUD7A, OXTR, PABPC3, PACSIN1, PACSIN2, PACSIN3, PADI1, PADI2, PADI3, PAFAH1B3, PAG1, PAICS, PAK3, PAK5, PALD1, PALS1, PALS2, PAQR4, PARD6A, PASK, PAX4, PAX5, PBX1, PBXIP1, PCDH11X, PCDH7, PCDH8, PCDH9, PCDHB5, PCID2, PCK1, PCNA, PCSK4, PCSK5, PCSK6, PCSK9, PCYT1B, PDCD4, PDE10A, PDE3A, PDE4D, PDE6G, PDF, PDGFRA, PDK4, PDLIM2, PDLIM3, PDX1, PDZD4, PDZD7, PDZK1, PDZRN3, PDZRN4, PEBP4, PEG3, PELI2, PER1, PER3, PERP, PFDN2, PGAM5, PGC, PGLYRP4, PGM1, PGR, PHF21B, PHF7, PHGDH, PHLPP2, PHOX2A, PIANP, PIF1, PIGR, PIK3C2G, PIK3CG, PIK3R5, PINK1, PIP5K1B, PITPNM3, PIWIL1, PJA2, PKHD1L1, PKMYT1, PKP1, PLA2G4B, PLA2G4E, PLAU, PLCD1, PLCD3, PLCD4, PLCE1, PLCG2, PLCL1, PLCL2, PLD1, PLEKHG4, PLEKHG4B, PLEKHG5, PLEKHG6, PLEKHO1, PLEKHS1, PLG, PLK1, PLK5, PLN, PLP1, PLPP1, PLS1, PLSCR4, PLXNA1, PLXNA2, PLXNA3, PNCK, PNMA8A, PNMA8B, PNPLA3, PODNL1, POLD1, POLE2, POLR1B, POLR2F, POU2F2, POU3F2, POU3F3, POU4F1, PPA1, PPARGC1A, PPARGC1B, PPBP, PPEF1, PPIAL4A, PPIL1, PPM1E, PPM1N, PPP1R12B, PPP1R13L, PPP1R16B, PPP1R3C, PPP2R2B, PPP2R3A, PPP2R3B, PPRC1, PRDX4, PRDX6, PRELP, PREX2, PRICKLE2, PRKAA2, PRKACB, PRKAR2B, PRKCG, PRKG1, PRKG2, PRKN, PRMT1, PRMT3, PROM2, PROX1, PRPH, PRPS1, PRRX1, PRSS1, PSAT1, PSD, PSMA7, PSMA8, PTGDR, PTGDS, PTGER4, PTGFR, PTGIS, PTGS1, PTH1R, PTK2B, PTK7, PTN, PTP4A3, PTPN20, PTPN21, PTPN22, PTPRC, PTPRH, PTPRN, PTPRO, PTPRR, PTPRT, PTPRU, PTPRZ1, PTTG1, PVALB, PVR, PYCR1, PYCR3, PYGM, RAB30, RAB36, RAB39B, RAB3B, RAB3C, RAB44, RAB6B, RAB9B, RACGAP1, RAD54B, RAD54L, RADIL, RALGAPA1, RALYL, RAN, RANBP1, RANGAP1, RAP1A, RAPGEFL1, RASD2, RASGRP2, RASGRP4, RASL10B, RASL12, RBFOX1, RBKS, RBL1, RBMS3, RBP7, RCAN1, RCBTB1, RCC1, RCOR2, RCSD1, RCVRN, RDH5, RECK, RECQL4, REG1A, REG1B, REG3A, REG4, RELT, REM2, RERG, RERGL, RET, RFC3, RFC4, RFX6, RFX8, RGL1, RGS1, RGS13, RGS16, RGS18, RGS2, RGS5, RGS6, RGS7, RGS9, RHBDF2, RHBDL1, RHBDL2, RHBDL3, RHEBL1, RHOD, RHOF, RHOH, RHOU, RHPN1, RIN1, RIOK3, RIPK2, RIT2, RNASEL, RND2, RNF11, RNF112, RNF150, RNF183, RNF32, RNF43, ROBO2, ROR1, RORA, RORB, ROS1, RPA4, RPL10L, RPL22L1, RPL8, RPS15, RPS21, RPS5, RPS6KA5, RPS6KA6, RPS6KL1, RRM2, RRP1, RRS1, RSAD2, RSPO1, RSPO2, RSPO3, RTKN, RTN4R, RTN4RL1, RTN4RL2, RUNX1, RUVBL1, RUVBL2, RXFP1, RXRG, S100A11, S100A9, SAG, SALL2, SAMSN1, SASH3, SATB2, SCAND3, SCD, SCG2, SCGN, SCN11A, SCN1A, SCN3A, SCN4A, SCN5A, SCN9A, SCNN1B, SCNN1G, SCTR, SCUBE1, SCUBE2, SDK1, SDK2, SEC14L2, SELE, SELL, SEMA3D, SEMA3F, SEMA3G, SEMA4G, SEMA6A, SEMA6D, SEPTIN12, SERPINA10, SERPINA11, SERPINA4, SERPINA5, SERPINA6, SERPINA7, SERPINA9, SERPINB2, SERPINB5, SERPINB7, SERPIND1, SERPINE1, SERPINE2, SERPINF2, SERPINH1, SERTAD4, SESN2, SETD6, SETSIP, SEZ6, SF3B3, SFRP1, SFRP2, SFRP4, SFRP5, SFTPA1, SFTPA2, SFTPD, SGK1, SGK2, SGO1, SH2D1A, SH2D1B, SH3GL2, SH3GL3, SHB, SHH, SHMT2, SIAH3, SIGLEC1, SIGLEC11, SIGLEC6, SIGLEC8, SIGMAR1, SIM2, SIPA1L2, SIX2, SIX4, SLA2, SLAMF1, SLC11A1, SLC11A2, SLC12A2, SLC17A7, SLC17A8, SLC17A9, SLC1A1, SLC1A2, SLC26A2, SLC26A3, SLC27A5, SLC27A6, SLC2A1, SLC2A12, SLC2A13, SLC2A4, SLC2A5, SLC2A7, SLC30A10, SLC30A8, SLC32A1, SLC36A1, SLC37A2, SLC38A5, SLC3A1, SLC3A2, SLC4A4, SLC5A11, SLC5A2, SLC6A1, SLC6A3, SLC7A1, SLC7A11, SLC7A5, SLC8A1, SLC8A2, SLC8A3, SLC9A1, SLC9A2, SLC9A3, SLC9A4, SLC9A5, SLC9A7, SLC9A9, SLC9B2, SLIT2, SLIT3, SLMAP, SMAD7, SMPD1, SMPD3, SMPDL3A, SMTNL2, SMYD1, SMYD3, SMYD5, SNAI1, SNAP25, SNAP91, SNCA, SNCB, SNCG, SND1, SNRPB, SNRPD2, SNRPF, SNRPN, SNTB1, SNX32, SOCS2, SOCS6, SORBS1, SORBS2, SOS2, SOX1, SOX12, SOX14, SOX15, SOX2, SOX4, SOX5, SOX6, SOX7, SOX8, SOX9, SP140, SP5, SP6, SP8, SPAG6, SPARC, SPART, SPATA21, SPDEF, SPECC1, SPECC1L, SPEG, SPHK1, SPIB, SPNS2, SPNS3, SPRED3, SPTBN4, SPTBN5, SPTLC3, SQLE, SRCIN1, SRI, SRL, SRMS, SRSF12, SSTR1, SSTR2, SSTR3, SSTR5, STAB1, STAB2, STAR, STARD9, STK17B, STK32A, STK32B, STK33, STMN2, STMN4, STOM, STRADB, STX12, STX19, STX1A, STXBP1, STXBP5L, STYK1, STYXL2, SUV39H1, SUV39H2, SVEP1, SYN2, SYNE1, SYNE4, SYNJ2BP, SYNM, SYNPO2, SYP, SYT1, SYT2, SYT4, SYT5, SYT6, SYT7, SYT9, SYTL1, TACR3, TAF1L, TAGAP, TAGLN, TAGLN3, TAL1, TBC1D16, TBC1D30, TBC1D9, TBPL2, TBX1, TBX21, TBX4, TCEA3, TCF3, TCF7, TCF7L1, TCL1A, TCOF1, TCP11, TCP11L1, TDP2, TEAD4, TEF, TEK, TELO2, TERT, TESC, TESK2, TG, TGFBI, TGFBR3, TGIF2, TGM4, TH, THRB, THSD7A, THSD7B, TIAM1, TIFAB, TIGD1, TIGD3, TIGD4, TIMP1, TIPE3, TJP3, TKT, TKTL1, TLE4, TLR10, TLX1, TLX2, TMEM145, TMEM52B, TMIGD3, TMOD1, TMOD2, TMPRSS2, TMTC1, TNFAIP6, TNFRSF10A, TNFRSF10B, TNFRSF10C, TNFRSF11A, TNFRSF12A, TNFRSF13B, TNFRSF13C, TNFRSF17, TNFSF10, TNFSF11, TNFSF15, TNFSF8, TNFSF9, TNIK, TNNC1, TNNI3, TNNI3K, TNR, TNS1, TNS2, TNS4, TNXB, TOM1L2, TONSL, TOP2A, TOX, TP53RK, TP63, TP73, TPH1, TPM1, TPM2, TPO, TPSAB1, TPX2, TRAF3IP2, TRAF3IP3, TRAF5, TRAIP, TRAK2, TRAP1, TRAT1, TREH, TRHDE, TRIB3, TRIM28, TRIM29, TRIM40, TRIM55, TRIM58, TRIM59, TRIM63, TRIM71, TRIM72, TRIM9, TRIP13, TRIP6, TRMT9B, TROAP, TRPA1, TRPC1, TRPC6, TRPM2, TRPM5, TRPM6, TSC22D3, TSHR, TSKS, TSLP, TSPAN1, TSPAN2, TSPEAR, TSPYL5, TTC28, TTI1, TTR, TUB, TUBAL3, TUBB2B, TUBB3, TUBB4A, TUSC3, TWIST1, TXLNB, TXNIP, TYRO3, TYRP1, UBD, UBE2C, UBE2S, UCHL1, UCKL1, UGP2, UGT1A1, UGT1A10, UGT1A7, UGT1A8, UGT1A9, UGT2A3, UGT2B10, UGT2B11, UGT2B15, UGT2B17, UGT2B4, UGT2B7, UGT3A2, UNC5CL, UNC93A, UPK2, URAD, USH1G, USP2, UTS2R, VAMP2, VAPA, VARS1, VAV1, VAV3, VCAN, VEGFA, VGF, VIPR1, VIPR2, VIT, VLDLR, VPS4B, VSIG4, VSIR, VSNL1, WAS, WASF3, WASL, WDFY4, WDR17, WDR24, WDR27, WDR4, WDR49, WDR62, WDR64, WDR7, WDR72, WDR77, WDR90, WFDC1, WFDC13, WIPF3, WNT1, WNT11, WNT16, WNT2, WNT2B, WNT3, WNT3A, WNT5A, WNT6, WNT7A, WNT7B, WNT8B, WNT9A, WNT9B, WSCD1, WSCD2, WT1, WWTR1, XCL1, XCL2, XCR1, XPO5, XPOT, YY2, ZBTB12, ZBTB16, ZBTB7B, ZBTB7C, ZC3H12C, ZER1, ZFP28, ZFP3, ZFPM1, ZFPM2, ZIC1, ZIC2, ZIC4, ZKSCAN7, ZMAT1, ZMYND15, ZNF132, ZNF135, ZNF239, ZNF287, ZNF350, ZNF382, ZNF418, ZNF469, ZNF528, ZNF536, ZNF540, ZNF569, ZNF575, ZNF579, ZNF595, ZNF606, ZNF655, ZNF667, ZNF682, ZNF692, ZNF695, ZNF831, ZNRF3, ZSCAN1, ZZEF1
